Paper: PMC7341081
Gene lists read by software from the paper's tables and supplementary files (Rummagene). Names were converted to human gene symbols, whatever the organism studied; row order is not kept.

Column: ADVS-7-2000406-s002.xlsx-ProteinGroups-Gene_names
Caption: Supporting Information  Click here for additional data file
Genes (464): LCAT ATP5F1B FHOD1 C1R ITGA2B C3 F5 UNC13D TSKU H4C1 HBB RBP4 VDAC1 TUFM CAMP PON1 SURF4 PROC AFM ATP5PD RSU1 VDAC2 ACTR3 YWHAZ CHAD ACTN1 OSTF1 LIMS1 PHB1 TUBB1 SPP2 C8G HSPD1 MARCO PLG ACO2 GNAI2 DECR1 ALB MINPP1 CAPZA1 DST IGFBP4 HK1 ACLY HSP90B1 APOA1 PFN1 STXBP2 MMRN1 VTN SLC25A5 ARAP1 ANG PRKAR1A KALRN ALDOA NAP1L1 COX4I1 C5 COX7A2 RAB10 LUM ILK F7 ATP2A2 ENO1 FGG CFL1 COL6A3 F9 IGFBP3 C1QC CPB2 A2M F13A1 MASP2 KLKB1 VWF LYZ TTR HSPB1 TUBA8 ZYX PFKP APOE PGD HP DNM1L CD47 BLVRB F11 CCT4 ANXA7 TUBB C4BPA PSTPIP2 ACADVL GSTP1 ANXA5 SRGN CAPNS1 FCN2 MAN1A1 SELP CCT2 ENDOD1 KRTDAP ITGB1 F11R IGL APOM TUBA4A PF4 ITIH1 MT-CO2 C1S CD36 PDIA6 DUSP3 CYCS EMILIN1 APOC3 ALOX12 COL18A1 B2M RAB1B ECH1 CNN2 LECT2 PECAM1 SERPINA11 TBXAS1 OAF PPIB MYH14 LBP MASP1 ABHD16A MYADM TMED10 TMED9 PLEK HPR SERPINC1 ESYT1 A1BG UBE2L3 TAGLN2 CFB C9 SNAP23 YWHAE GSTK1 RHOA ITGA2 FBLN1 TMOD3 WDR1 CNDP1 RALB APRT THBS4 VASP LRG1 LOC102724971 LGALS3BP HSP90AA1 STT3A CFHR1 SERPIND1 PHB2 TALDO1 NIPSNAP3A SERPINA7 NNT SERPINA3 LPL ATP5F1A CAPZB LDHA CCT6A SAA1 CORO1C OGN PDE5A PLP2 CCT7 SELENOP CD5L HPSE CAPN1 GSTO1 GAPDH ARL6IP5 TMEM50A CFP C4A APOA2 ANXA11 PCOLCE MYL6 FLNA HSD17B4 FLOT2 G6PD ECM1 VDAC3 HSPA8 QSOX1 HTRA1 GNA13 PDIA5 SERPINA10 ACTG1 JAM3 TST CD9 GATD3 HSPA9 RPN1 CLTC YWHAG AHSG HABP2 TPI1 C4BPB C7 FGB ABCB9 AK2 LCP2 MYL9 SDHA ATP5F1C DSTN MAPRE2 LDHB KRT2 OSTC ACTR1A CCT8 SACM1L ITIH4 RTN4 TF FETUB ITGB3 C1QA SERPINF2 LRBA CS TGFBI HADH IGFALS CAP1 APOC4 RAB7A GSN CFH RDH11 DLST DDOST ME2 CRP ACTR2 C4B SHBG MCU CYB5R3 PARVB ANGPTL3 RAP2B CALD1 ADH4 ATRN ATP6V1A STOM CYFIP1 PRDX3 ITLN1 APOL1 APOF MAPRE1 CSK PPBP AGT MPP1 APOA5 PTPN6 CCT3 ABCC2 HRG ARF4 APMAP SERPINA6 SERPING1 CP CFI EHD1 ORM2 AK1 BIN2 C1QB TPM1 APOD ITIH2 PDIA3 GP1BB CPN2 RASA3 LTBP1 GOT2 PRDX6 STX11 ROCK2 SRC SERPINA5 GNAQ MDH2 FGA CALR TGFB1I1 APOB GPX3 ITGA6 EEF1G CRTAC1 SERPINE2 GP5 C8A SLC25A3 GPD2 CFHR5 F10 AGPAT1 PTGS1 GC YWHAQ ETFA ARPC1B C2 CAT ACTN4 TUBA1B MLEC IDH2 GANAB MGP CAPZA2 SERPINA1 TJP2 ARRB1 ACTB GP9 S100A9 APOH C8B GPLD1 GPX1 SOD2 HLA-A RAB14 PRG4 HYAL1 PGLYRP2 CD14 SLC4A1 ADIPOQ PCYOX1 PRDX5 CETP HLA-B AMBP BTD TGFB1 ORM1 RTN3 CAVIN2 CDS2 F12 GNAZ LY6G6F LYPLA1 APCS P4HB TUBA1C PRDX4 TMEM198 RHEB YWHAH PKM DIAPH1 TPM4 ATP2A3 RAN CPN1 C6 PROZ LPA TLN1 RAB27B AZGP1 CANX ALDOC MYH9 ANO6 KNG1 CST3 TMED2 CLIC1 MT-ATP6 APOA4 TUBB8 CORO1A MAOB ISOC1 CDC5L ITIH3 LCP1 ATP5PO HPX F2 FCN3 CCT5 HSP90AB1 ST3GAL6 PTPRJ IQGAP2 CFD FN1 CPNE1 KIF2A STIM1 GP1BA FHL1 CISD2 ARPC2 SERPINA4 CLU VCP APOC1 MFAP4 PPIA HSPA5 EHD3 FERMT3 MGLL TPP1 HYOU1 ATP5MK VCL SERPINF1 PAM PROS1 CTSD SSBP1 PZP MSN CSRP1 PLTP MYLK HSPE1 LGALSL

Column: ADVS-7-2000406-s002.xlsx-Differential_regulated_proteins-Gene_name
Caption: Supporting Information  Click here for additional data file
Genes (90): LDHA RAB32 PARVB TPM3 MT-CO2 CDK4 CCT7 ALOX12 CALR UNC13D SLC2A3 GNAZ NAP1L1 CRP APOF TPM4 NNT WDR1 PDE5A CDC5L SRGN PHB2 CFI GNAQ DUSP3 TPM1 MASP1 HSPE1 PTPN6 C8A COL18A1 HADH EEF1G SERPINA11 DDOST ESYT1 PLP2 ALDOA ACTR2 C1S CSRP1 GP1BA SELP HSD17B4 IQGAP2 F7 ARL6IP5 HPSE FCN3 ECM1 TMED2 CALM2 CFHR5 MYL6 PROZ LIMS1 SACM1L SEPTIN6 B2M YWHAZ CFD AK1 CYFIP1 GOT2 DEFA3 HK1 HSP90B1 ARPC2 APOB FBLN1 F13A1 LDHB MYL12A DNM1L SRC PRG4 PPIA EHD1 CANX CORO1C ACTN4 SURF4 STX11 ANXA7 MASP2 MSN CYB5R3 F9 AK2 HADHA

Column: ADVS-7-2000406-s002.xlsx-Unique_PEGA-Gene_names
Caption: Supporting Information  Click here for additional data file
Genes (45): CORO1B USP5 ZMPSTE24 SERPINH1 STT3B CAB39 RASGRP2 MPST TMEM40 ABI1 CDH1 CCL18 UBASH3B ARHGAP1 CAND1 ASAP2 COLEC11 PIP4K2A PDIA4 USP14 BTK TNFAIP8 ANXA3 CYC1 CCL5 OLA1 UBA1 APP TKT MGAT1 TCP1 STAT3 PGRMC1 FYN POSTN SPARC PRDX1 PNP UNC45A YWHAB CYB5R1 HLA-C PDLIM1 UGGT1 ABHD11

Column: ADVS-7-2000406-s002.xlsx-Unique_PMSEA-Gene_names
Caption: Supporting Information  Click here for additional data file
Genes (5): PIGR SLC2A1 TNXB PTGDS TNC
